Paper: PMC4550537
Source: Rummagene, which extracts columns of genes from supplementary tables. Genes are given as human symbols even where the study used another organism, and not in the table's order.

Column: v1.xml-Table_1-High-penetrance_genes
Genes (16): MLH1, BRCA1, MSH6, PMS2, CDK4, TP53, CDH1, APC, CDKN2A, BRCA2, EPCAM, SMAD4, PTEN, STK11, BMPR1A, MSH2

Column: v1.xml-Table_1-Moderate-penetrance_genes
Genes (8): CHEK2, ATM, NBN, BRIP1, BARD1, RAD51D, PALB2, RAD51C
